Paper: PMC11604281
Source: Rummagene, which extracts columns of genes from supplementary tables. Genes are given as human symbols even where the study used another organism, and not in the table's order.

Column: BMRI2024-7680736.nxml-a-IL-1β_CTL
Genes (20): C3 CFB COL7A1 CXCL6 G0S2 HSD11B1 ID2 IFI6 IFITM1 MMP3 MT1F MT2A NAMPT NDP NFKBIZ NOS2 PDE4B SOD2 STC1 TNFAIP3

Column: BMRI2024-7680736.nxml-a-Unnamed_3
Genes (18): ACAN ADIRF ADRA2A GPX3 GSN HSPB6 IFFO1 KCNK15 LRRN4CL LSP1 OMD SERPINF1 STK17B THBS2 TMEM119 TPD52L1 ZFP36L2 ZMAT3

Column: BMRI2024-7680736.nxml-b-IL-1β_PRP_IL-1β
Genes (18): ANLN BIRC5 CCNB1 CCNB2 CDC20 CDK1 DLGAP5 KIF2C MKI67 NUSAP1 PLK1 PTTG1 RRM2 STMN1 TK1 TPX2 TROAP UBE2C

Column: BMRI2024-7680736.nxml-b-Unnamed_3
Genes (19): BHLHE40 BNIP3 C2 CA12 CFB CFD CYP7B1 FBLN5 HK2 HSD11B1 MXI1 NDRG1 NOS2 PBXIP1 PFKFB3 PRUNE2 SLC2A1 SLC5A3 TRIM22

Column: BMRI2024-7680736.nxml-a-Inflammatory_response
Genes (19): ACVR1 AHCY B4GALT1 BCL6 C3 CEBPB CMKLR1 CSF1 CX3CL1 CXCL6 HMGB2 IFI16 NAMPT NFKBIZ NOS2 PF4V1 PTGFR PYCARD TNFAIP3

Column: BMRI2024-7680736.nxml-b-Cartilage_development
Genes (10): ACAN BMP1 CHST11 CREB3L2 CSGALNACT1 PBXIP1 STC1 TSKU TYMS WNT5A

Column: BMRI2024-7680736.nxml-c-Cell_proliferation
Genes (28): ABL1 AURKB BUB1 CDK1 CEBPB CEMP1 CKS1B CKS2 CSF1 CSPG4 CX3CL1 FYN ID2 IMPDH2 JUNB MCM7 MELK MKI67 NCAPG2 RACGAP1 RPS6 SACK1D STAT1 STC1 TACC3 TBX2 TWIST1 WNT5A

Column: BMRI2024-7680736.nxml--Cell_differentiation
Genes (56): ABL1 ACAN ACKR3 ADIRF AGRN ANGPT1 ANXA2 APPL2 B2M B4GALT1 BCL3 BHLHE40 BMP1 C3 CEBPB CEBPD CEMP1 CFLAR CHST11 COL7A1 CREB3L2 CSF1 CSPG4 CX3CL1 DDIT4 DNAJB9 EPB41L3 ERAP1 FYN GLIS2 GPSM1 GSN ID2 ID3 INHBA ITGA5 JUNB LGALS1 LMNA LMO4 MEIS1 NAP1L1 NFE2L1 PDCD4 RPS14 RPS6 SERPINF1 SMAD7 SOCS3 SOD2 STAT1 STC1 TMEM119 TSKU WNT5A ZFP36L2

Column: BMRI2024-7680736.nxml--Unnamed_3
Genes (55): ACADVL ACKR3 ACVR1 AGRN ALYREF ANLN ANXA2 ASF1B AURKA BCL6 BHLHE40 BNIP3 C3 CCNB1 CDC20 CDK1 CDKN2C CENPF CFL1 CPT1A DHFR DPYSL2 DTYMK E2F1 ECT2 ENC1 EZR FBL FOXM1 FSTL3 HMGB2 HNRNPAB ID3 IFI16 IFT25 LGALS1 MAF NDRG1 NME1 NME2 ODF2 PARP1 PBXIP1 PCNA PHF19 POC1A PSAP RACGAP1 RANBP1 SACK1D STC1 TBX2 TP53INP2 TWIST1 TYMS

Column: 7680736.f2.pdf-0-Unnamed_1
Genes (59): ABL1 ANAPC15 ANLN APPL2 AURKA AURKB BANF1 BCAT1 BIRC5 BUB1 BUB1B BUB3 CALM2 CALM3 CCNA2 CCNB1 CCNB2 CCNG1 CDC20 CDCA3 CDCA5 CDCA8 CDK1 CDK2 CDKN2C CENPF CENPW CEP55 CFL1 CHAF1A CHEK2 CHMP1B CKAP2 CKS1B CKS2 CNTROB DHFR DLGAP5 E2F1 ECT2 EZR FEN1 FOXM1 GTSE1 HAUS1 HJURP ID2 INCENP INHBA IQGAP3 ITGB3BP KIF20A KIF22 LMNA MAP3K8 RABGAP1 RPS6 SACK1D TPD52L1

Column: 7680736.f2.pdf-0-Unnamed_4
Genes (64): ACVR1 KIF23 KIF2C KIFC1 KNSTRN MAD2L1 MAD2L2 MAP3K8 MCM2 MCM3 MCM4 MCM5 MCM6 MCM7 MELK MKI67 MYBL2 MZT1 NASP NCAPD2 NCAPG2 NDC80 NUF2 NUP37 NUSAP1 ODF2 PBK PCNA PKMYT1 PLK1 POC1A POLD1 POLE3 PRC1 PSRC1 PTTG1 RACGAP1 RAN RANBP1 REEP4 RFC2 RRM1 RRM2 RUVBL1 SAC3D1 SMC4 SPAG5 SPC24 SPC25 SPDL1 SRSF2 STMN1 TACC3 TPX2 TUBA1B TUBA1C TUBB TUBB4B TUBB6 TYMS UBE2C UBE2S UHRF1 ZWINT

Column: 7680736.f2.pdf-1-Unnamed_1; 7680736.f2.pdf-2-Unnamed_1
Genes (31): ABL1 ACKR3 ACVR1 ANGPT1 ANLN ARPC5L ATP1B1 B4GALT1 CDK1 CFL1 CKLF CSPG4 CX3CL1 CXCL6 CYP7B1 DDIT4 FYN HMGB2 HSD3B7 ITGA5 KANK2 KNSTRN PDE4B PF4V1 SACK1D SLC16A3 SLC7A5 STAT1 TNFAIP3 TWIST1 WNT5A

Column: 7680736.f2.pdf-1-Unnamed_3
Genes (35): ABL1 ARL6IP1 BCL3 BCL7C BIRC5 BUB1 BUB1B CDK1 CEBPB CFLAR CHEK2 CKAP2 CRIP1 CYCS DDIT4 EPB41L3 G0S2 GSN HK2 IFI6 INHBA KANK2 LGALS1 MYDGF PDCD4 PDCD5 PLEKHF1 PYCARD RPS6 SOD2 SRGN STK17B TNFAIP3 TRAF3IP2 ZMAT3

Column: 7680736.f2.pdf-2-Unnamed_3
Genes (48): ABL1 ARL6IP1 BCL3 BCL7C BIRC5 BNIP3 BNIP3L BUB1 BUB1B CDK1 CEBPB CFLAR CHEK2 CKAP2 CRIP1 CYCS DDIT4 E2F1 EIF5A EPB41L3 G0S2 GGCT GSN HK2 HMGB2 IFI16 IFI6 INHBA ITGB3BP KANK2 LGALS1 MCM2 MELK MYDGF PARP1 PDCD4 PDCD5 PLEKHF1 PRUNE2 PYCARD RPS6 SOD2 SRGN STK17B TNFAIP3 TPX2 TRAF3IP2 ZMAT3

Column: 7680736.f2.pdf-3-Unnamed_1
Genes (40): ABL1 ACKR3 ANXA2 APOL1 B2M B4GALT1 BCL3 C3 CEBPB CFB CFD CKAP4 CMKLR1 CSF1 CX3CL1 CXCL6 DNAJC3 ERAP1 FTH1 FYN GSN HLA-A IFI6 IFITM1 IFITM3 KYNU LGALS1 MT2A NOS2 PLAUR PLD1 PYCARD QSOX1 RPL13A RPS6 SPON2 STAT1 TRAF3IP2 VAT1 WNT5A

Column: 7680736.f2.pdf-3-Unnamed_4
Genes (36): ACKR3 AHCY ANXA2 APOL1 ATAD3A B2M BCL6 C1S C2 C3 CFB CFD CHEK2 CRIP1 CX3CL1 HMGB2 HMGN2 ID2 IFI16 IFITM3 ILF2 IMPDH2 KYNU LGALS1 MT2A NAMPT NME2 NOS2 PF4V1 PSAP PSMC3 ROMO1 RPN2 TRIM22 TUBB TUBB4B

Column: 7680736.f2.pdf-4-Gene_symbol
Genes (9): ANXA2 CMKLR1 GSN LGALS1 PYCARD RPL13A RPS6 SPON2 VAT1

Column: 7680736.f2.pdf-4-Unnamed_1
Genes (17): AURKB B2M CDK1 CHEK2 CX3CL1 GSN ID2 KYNU NAMPT NDUFS6 PDCD4 ROMO1 RPN2 SERPINF1 SOD2 TBX2 TYMS

Column: 7680736.f3.pdf-2-NRP2; 7680736.f3.pdf-2-NRP2_1
Genes (85): ABCC3 ABI3BP AGRN AKR1C1 AMIGO2 ANGPTL1 BDNF BHLHE41 BMP2 BMP6 C3AR1 CCL4 CD70 CHI3L2 CHST11 CIMAP1B CLGN CLIC6 CP CTSC CXCL10 EPHB2 EPSTI1 FCMR FGF2 FILIP1 GJB2 GK H2AC6 H2BC21 H2BC5 HERC5 HLA-B HTR2A ICAM1 IFI30 IGF1 IL15RA IL32 IL7R INSIG2 IRAK3 IRF7 ITGA1 LY6E MAN1A1 MEIS1 MT1E MX2 NGF NMB NUDT6 OSGIN2 PDE4D PGF PLK2 PLOD2 PLSCR1 PLXNA4 PSD4 RCAN1 RIGI RRAD SAT1 SCARB1 SERPINB7 SIK1 SLC15A3 SLC43A2 SLC43A3 SLC7A11 SLC7A7 SMOC1 SMS STAT4 STEAP1 TMEM158 TNC TNFRSF11B TNFRSF1B TNFSF10 TYMP USP18 VNN1 WNT5A

Column: 7680736.f3.pdf-4-BATF2
Genes (82): ACSL1 AGTRAP APOL3 ARRDC3 ATF3 ATP13A3 BATF BID BTG3 CA2 CCN6 CD274 CEBPB CES1 CFAP69 CGNL1 DCBLD1 DDIT4 DDX60 DTNA DUSP6 EIF1B ELOVL7 FAM110B FAM20A FBLN5 FKBP11 FLVCR2 FNDC3B GALNT15 GAS1 GATA6 GBP1 GBP4 GDF6 GOLGA7B GPR37L1 HFE HLA-A HNMT INO80C IRF1 ISG20 KCNE4 KCNH1 LACC1 LCTL MAP3K8 MCTP2 MET MYPN NOMO2 NUAK2 ORM1 P4HA3 PALMD PARP9 PDE10A PDE3A PDLIM3 PDLIM4 PIM3 PREX1 PSMA6 PTGER2 SAMD9 SAMD9L SERPINA3 SH3RF2 SLC16A3 SLC25A37 SLC2A1 SMOX SP6 SPRY4 ST3GAL1 TAP1 TAP2 TMEM100 TMEM171 VTN WNK4

Column: 7680736.f3.pdf-6-MGST1
Genes (80): ABCA1 ABTB2 ACKR3 ALPK3 ANKRD36 BNIP3 BTN2A1 C1GALT1C1 CDCP1 CHEK2 COXFA4L2 CSRNP1 CTHRC1 CXCL16 CYCS DDIT4L DGKD DIPK2A DOCK4 DRAM1 DUSP1 EBI3 FIBIN FRK GBP2 GSDME H2AC11 H4C8 HK2 HSP90B1 HYCC1 IFIT5 IGFBP4 IGFBP7 INSIG1 ITGA5 KLHL13 L3HYPDH LAP3 LDHA LDLR LOXL3 LRP8 LSS MAML2 MID1 MMP2 MYDGF MYH11 NDNF P4HA1 PANX2 PDCD5 PDIA4 PGK1 PPIF PTHLH PTPRN QRFP RFLNA RNF19B SEL1L3 SERPINA6 SHB SLC22A23 SLCO3A1 SLCO4A1 SLFN5 STAC2 STAMBPL1 SYNJ2 TGFBI THBS1 THEMIS2 TMEM154 TMEM51 TNFSF11 TRAF3IP2 USP13 ZSWIM4

Column: 7680736.f3.pdf-7-ERAP1
Genes (86): ACP2 ACSL5 ADAR ADGRL4 ANKRD36B ANO10 APOO ARID3A ARL4A BBLN BCOR BMP1 C17orf58 CCRL2 CEND1 CFLAR CKAP4 CLCF1 CLDN1 CLDND1 COX17 CREB3L2 CXCR4 DGAT2 DHX58 DNAJB9 EGLN3 EMC7 EML1 FAM20C GGT5 GPR68 H2BC18 HSPA13 HTATIP2 IFNGR2 IRF9 JUNB KCNQ3 LGR4 LRRN3 MMP8 MN1 MOV10 MPP4 NFE2L1 NNMT OGFRL1 PANX1 PDE1C PGM2L1 PKNOX2 PROCR PSMB9 PSME2 QPCTL QSOX1 RAMP1 RARRES2 RGS5 RND3 RPH3AL S100A3 SDC4 SEMA4D SEMA6A SHISAL1 SLAMF7 SLC17A9 SLC30A1 SLC7A1 SLIT2 SNAI1 SOCS3 STX11 TC2N TFRC TLE1 TLR3 TMEM164 TMEM205 TPI1 TRIM25 TSKU UGCG ZNF697

Column: 7680736.f3.pdf-8-SPATA25; 7680736.f3.pdf-8-SPATA25_1
Genes (81): ACYP1 ADAMDEC1 ADD3 ADPGK ANOS1 AOC2 APLN BDKRB2 BHLHE40 BOC BTN3A1 C1S CHST2 CLIC2 CMC1 CNN1 DNAJC3 DPP4 DUSP8 EGLN1 ELOVL3 EMILIN2 ENTPD7 ERO1A GALNT2 GRK5 HIF1A HIVEP3 HS6ST1 HYOU1 IDO1 IFNE IGF2R IL21R JUP KCNJ2 LARGE1 LOXL2 LPAR1 LRIG1 LRRC8D MBOAT2 NFKBIE NIM1K OSTM1 PIM1 PLAUR PRKCH QSOX2 RASEF RASSF5 RIPOR2 RNF145 RORA RPN2 SBSN SEMA6D SFRP2 SIK3 SLC16A7 SLC19A2 SLC41A2 SLC6A9 SMC2 SPRY2 SPX TGIF1 TLNRD1 TMED1 TMEM165 TMEM217 TMEM45A TMEM62 TNFRSF18 TSPAN1 TVP23B UBE2L6 USP54 WARS1 WDR11 ZC3H12C

Column: 7680736.f3.pdf-9-IKBKE
Genes (83): ABCC6 AGAP1 AK4 ARRDC2 ARSJ BLID BTN3A2 CCL26 CD55 CD74 CDKN2B CPED1 DENND5A DERL1 DNAJC25-GNG10 DUSP5 ERC2 FAS FRMD4A FURIN GAB2 GALNT4 GGH GLIS3 GPR135 HLA-G HYAL1 IL26 ITPR1 JADE2 KIFC3 KLF10 LEF1 LGALS9 LMAN1 LYSMD2 MBTPS2 MID1IP1 MILR1 MPZL1 N4BP1 NEGR1 NINJ1 NLGN4Y NPIPA5 PAPPA PCBP3 PCSK5 PDK1 PDPN PEDS1 PEDS1-UBE2V1 PIK3CD PTPRE QPRT RASSF8 RNF213 RNF24 ROR2 S1PR3 SAMD11 SCARB2 SEC11C SEC24A SERPINA9 SIRPB1 SLC16A1 SNAPC1 SRPX2 SSTR2 STEAP3 TFAP2A TFB1M TIFA TIMP3 TMEM140 TP53INP2 TRAF3 USP12 XYLT1 ZCCHC2 ZNFX1 ZRANB1

Column: 7680736.f3.pdf-10-LUM; 7680736.f3.pdf-10-LUM_1
Genes (85): ABCC1 ABCC4 ABHD5 ABLIM3 ACSL3 ADGRD1 ADIPOR1 AFAP1 ANPEP AOX1 APOL2 B3GNT7 BCL6 BHMT2 C1R CIAO2B CLMP DNAJA1 DSE EEF1E1 ENO1 ENOSF1 ERCC6 ERLEC1 EXT2 FAM117A FBXO32 FOXC1 FZD9 GLRX2 GMNN GRB14 H4C16 HIVEP1 IFNGR1 LIMK1 MAP2K1 MAP3K5 MCHR1 MEGF10 MRNIP MTF1 NFE2L3 NOMO1 PAPPA2 PBXIP1 PELO PIERCE2 PIGP PINLYP PMEPA1 PNRC1 PPAN-P2RY11 PPP3CC PRKAG2 PRRX2 PSMB10 PTGDS PTP4A2 PTPN1 PTX3 RBM47 RELT RHOB RNF114 ROS1 SCD SEC23B SLC16A4 SLC26A6 SLC35G2 SOCS1 SP100 SP110 TBK1 TBX4 TPM1 TRANK1 TRPA1 UGGT2 VLDLR XBP1 YIPF6 ZBTB21 ZEB2

Column: 7680736.f3.pdf-11-RUSC1-AS1
Genes (85): A4GALT ACO1 AIFM2 AKIRIN1 APOL6 ATL2 AVPI1 BPNT2 BTN3A3 C18orf32 C1GALT1 C6orf62 CACUL1 CREG1 CYLD DESI1 DLAT DMKN DNAJB5 DNAJC1 EDNRA EFCAB3 EGFR EIF2AK3 EXT1 F3 FADS2 FAM177A1 FAM219A FBN2 FLRT2 GABARAPL1 GALNT9 GAS7 GBP5 GCLM GLRX GNG11 HIGD1C HPD IL15 IP6K3 IVNS1ABP JAK2 KCNE5 MAFF MIDN MIF MPC2 MRPS6 MT1A NCSTN NPTN NUB1 NXT2 P2RX4 P3H1 PALM2AKAP2 PAPSS2 PARM1 PDHX PDIA3 PDIA6 PFDN2 PIK3R3 PML SELENOS SLC2A3 SORCS2 SPAG1 SPATA24 SPESP1 STK17A SURF4 SUSD1 SYNJ1 TNFSF13B TRIM36 TRPS1 TSPAN2 UGP2 UNC93B1 WASF3 ZFYVE16 ZNF267

Column: 7680736.f3.pdf-12-SBNO2; 7680736.f3.pdf-12-SBNO2_1
Genes (83): ADAM10 AHR AMD1 ANKRD1 ANKRD36C BLTP3A BLZF1 BTC C5AR1 C5orf15 CERS5 CHCHD10 COQ10B DCBLD2 DHCR7 EAF1 EDEM2 ENO2 FICD GBE1 GBP3 GLP2R GRIA3 GYS1 H2AJ H2BC11 IDH3A IFT43 KIAA1217 KIRREL1 KLF7 KLF9 KLHL15 KREMEN1 LGALS8 NCOA7 NINJ2 NLRC5 NPR3 NUCB2 NXPH4 P4HB PDXP PIGV PLA1A PLA2G4C PLGRKT PLOD1 PNPT1 PSMB8 PSMD12 PTPN2 PXDN REV3L RHEB ROBO1 RTTN SCG2 SCN8A SEC61G SELENOM SINHCAF SLC13A3 SLC16A10 SNRPA1 STARD13 SUCO TBC1D22B TBX3 TMED5 TMTC1 TRIM21 TSPAN11 UBE2M UBE2S VCAM1 VSTM4 WBP2 WIPI1 ZC3H12D ZFYVE28 ZG16B ZP3

Column: 7680736.f3.pdf-13-LINC00869
Genes (80): ADAMTS10 ALG3 ARAP2 ARSI ATP6AP1 B3GNT5 BHLHA15 BOLA3 C1GALT1C1L C8orf88 CD47 CDC50A CEP350 DRC8 EDEM3 EPS8L2 EVA1A FBXO42 FOSL1 GIMAP2 GJD3 GNE GOPC GPR108 GTPBP1 GTPBP2 H1-10 IL1RAP ISOC1 JMJD6 KRT7 KRT75 LIMS1 LMTK2 LRRC55 LTBP1 LZTS3 MCOLN2 ME1 MINPP1 MMD MTHFD2L MXI1 NOC3L NOCT NOVA1 NR3C1 NRXN2 NUP35 NUS1 OCIAD2 PARP10 PDE8A PLOD3 PTPRJ PTS RAB4B RAI14 RHBDF2 SFXN1 SFXN4 SH3PXD2B SIK2 SLC25A12 SLC26A9 SLC36A4 SPPL2A STARD4 STK40 SYNPO TAF13 TALDO1 TAPBPL TENM2 TNS1 TNS3 TRAF2 UCHL3 YRDC ZBTB7B

Column: 7680736.f3.pdf-14-FEM1C; 7680736.f3.pdf-14-FEM1C_1
Genes (81): ABCB6 ACOT1 ADM AFDN AGPAT4 AK7 ATG7 ATOSB BCL2 BSCL2 CCN4 CD300E CFAP251 DCLK3 DNAJB11 ENPP2 EPAS1 ERO1B ERP44 ESRRA ETV4 FADS3 FAM13A FAM174A FGF7 FKBP14 FOXP1 FSTL1 FZD8 GALNT1 GDNF GNS GPR39 HERC3 IL2RG ISM1 JKAMP KSR1 LIFR LMCD1 LRMDA LYVE1 MEFV MSI2 MTFP1 NDUFAF4 NXT1 PFDN6 PHF11 PITPNM1 PNPLA8 PRMT1 PSMD11 RCL1 RPN1 SELENOI SEMA3F SERPINE1 SGMS1 SMIM29 SPINK4 SRPK1 STC2 SYVN1 TACSTD2 TIMP1 TMED7 TMEM59 TNFRSF10A TOM1 TP53RK TPST1 TRIB1 TUBE1 UFSP1 VPS37C ZNF281 ZNF585A ZNF672 ZNRF1 ZPR1

Column: 7680736.f3.pdf-15-TAPT1; 7680736.f3.pdf-15-TAPT1_1
Genes (84): ACOT2 AHI1 ARAP3 ATG4D ATP2C1 BRPF3 CDR2 CEP20 CHD6 CSGALNACT2 CSRP1 CSTB CTBS CUL4B CYB5R2 DDX21 DLX4 EMC3 FAM120C FASTKD5 FBXO6 FGF11 FKRP FMNL3 FUCA2 GFPT1 GPC4 GPR183 GRAMD1A HMGA2 HR IL18R1 IRF2 L1CAM LURAP1L LYPD1 MACF1 MAGEF1 MAMDC4 MCFD2 MLKL MZT1 NAB1 NAF1 NOTCH2 NPAS2 NRCAM OLFM1 PAIP2 PCED1B PFKL PGM3 PPP1R14C PPP1R15B PRRX1 PSMA3 PTBP3 REL RPL36A-HNRNPH2 RTL3 SAMD4A SAMTOR SAV1 SLC71A1 SQLE SRF SRXN1 TAGLN2 TOP1 TREX1 TRIM22 TRIM47 TRIM8 TRIO TRPV4 TSC22D1 TUT7 TWIST2 TXNDC11 UAP1 USP40 VAV3 VPS37A XRN1

Column: 7680736.f3.pdf-16-PLD6
Genes (75): ADAM28 ALDH1B1 ALDOA AMMECR1L AMOTL2 APOBEC3G C10orf90 C17orf100 CAP2 CDC7 CLSTN1 CNNM4 CNPY2 COL16A1 COL4A1 DDA1 ELANE EMC1 ENTPD4 EWSR1 EXOSC9 FAM107B FASTKD1 FBN1 FDPS FGFRL1 FSTL3 FUBP1 FZD6 GALNT18 H2AC25 HSPA5 IDS IGSF8 ITGB1 KDM5B KLHL2 LPAR4 MAFG MAFK MANEA MRTFA MSMO1 MTHFS MUC5AC NDUFA7 NDUFV2 NFIL3 NUP58 PAM16 PCSK9 PDLIM7 PRDM1 PTPN12 RAB42 RARRES1 SLC33A1 SLC52A2 SQSTM1 STAM2 SYT12 TICAM2 TM9SF4 TMX1 TNFSF14 TNS4 TRIM63 TXNDC5 UXS1 WNT3 YWHAG ZMYND8 ZNF385A ZNF653 ZSWIM5

Column: 7680736.f3.pdf-17-PKP1
Genes (82): ADIPOR2 ALDOC ARCN1 ARF1 ARFGAP3 ATP6V0B BET1 BRCA2 C11orf86 CCDC144A CLPB CLPTM1 COPG1 COX7B CYP1B1 DCUN1D5 DDX18 DUSP3 DYM ECE2 ECT2 EDEM1 EMC2 ENTPD6 EPS8 FHIP1A FUT4 FZD7 GRPEL1 GTPBP10 HM13 HSPB8 IER3IP1 IL12RB1 IL4R ITFG1 MMP7 MRPL44 NEMP2 NPEPL1 P4HTM PAG1 PI4K2A PKDCC PLEKHA3 PLXNB1 PNPLA3 PON2 PPIL1 PSAP RAB32 RAPGEF2 RBBP7 RELL1 RNF182 SATB1 SEC22B SFT2D1 SLC25A13 SLC25A32 SLC30A4 SLC35A2 SLC4A2 SLC5A6 SPTSSA ST6GALNAC4 SULT1C4 SV2A TAB3 TBC1D7 TBL1X TNFRSF10B TNFRSF12A TNFRSF21 TP53I13 TTLL4 UBAP1 UBR1 UCHL1 WFDC10B YIF1A ZBED6

Column: 7680736.f3.pdf-18-INSR; 7680736.f3.pdf-18-INSR_1
Genes (31): ASS1 CEP43 COL24A1 CYP11A1 EFHC2 ELN ETAA1 FAT1 FBXO2 FMNL2 GPR161 H3-3B IFT74 KDM3A KRTDAP LRFN4 NEK7 PIGO PLPP5 RAB5IF RBPMS2 SASH1 SLC9A8 SNX25 STX12 TGDS TM9SF1 TMEM38B TMEM71 ULBP2 VNN2

Column: 7680736.f3.pdf-20-KIF11; 7680736.f3.pdf-20-KIF11_1
Genes (81): ARHGAP11A CA2 CCDC34 CCNF CDCA2 CDKN3 CDT1 CEBPA CENPE CENPH CENPI CENPK CENPN CENPU CHTF18 CKAP2 CKAP2L CKS1B CKS2 CXCL5 DTYMK E2F1 ELN ESCO2 ESPL1 FABP5 FANCI FOSB GINS2 GINS4 H2AX H2AZ1 HAS2 HMGB2 HMGN2 ID3 KIF14 KIF15 KIF18A KIF20B KNL1 KNSTRN KPNA2 KRT7 KRT81 LIG1 LMNB2 MCM2 MCM5 MELK MND1 NCAPG2 NCAPH NEURL1B NUDT1 OIP5 ORC6 PF4V1 PLK4 PSRC1 RACGAP1 RAD51 RAD54L RECQL4 REEP4 RNASEH2A SAPCD2 SDC1 SGO2 SKA1 SKA3 SPC25 TCF19 TEDC1 TRIP13 TUBA1B TUBA1C TUBB4B UBE2T UCP2 UHRF1

Column: 7680736.f3.pdf-21-FANCD2
Genes (84): ANP32E ARL6IP1 ATAD2 ATOH8 BRCA1 C21orf58 CDC6 CDKN2C CHAF1A CHAF1B CIP2A CIT CLSPN CPM CRIP1 DBF4B DDX39A DEPDC1B DIAPH3 DTL EME1 EXO1 FAM111B FANCA FEN1 GCAT GINS1 GMNN HASPIN HAUS8 HELLS HMGB3 HROB INCENP ITGB3BP JPT1 LRR1 MCM10 MCM7 MCM8 MMP10 MTFR2 MYOCD NEIL3 NRGN NRM NT5DC2 NUDT8 ORC1 PAQR4 PARPBP PCNA PHF19 PIF1 POLD1 PSMC3IP RAD51AP1 RANGAP1 RFC3 RFX8 RPL22L1 RPL39L RRM1 RUVBL2 SERPINA9 SGO1 SMC4 SMOX SNRPA SPDL1 STAMBPL1 STC1 SUV39H1 TBX2 TEDC2 TIMELESS TMEM106C TMPO TMSB15A TONSL TRAIP TUBB VIT ZNF367

Column: 7680736.f3.pdf-22-RFC4
Genes (80): ACADVL ANAPC15 ANGPTL5 ARHGAP11B BLM BUB3 C1QTNF2 CCDC18 CDC25A CENPO CST2 DDIAS DERL3 DHFR DHRS3 DNAJC9 DNMT1 DSN1 DUSP4 DYNC2I2 E2F2 EBPL ECT2 EGR1 ERCC6L EZH2 FBXO5 FJX1 FUS GGH GNG11 H3-3A HIRIP3 HSPB6 HYLS1 KNTC1 LIN9 LSM4 MCM3 MCM4 MCM6 MIS18A MNS1 MSH5 MT1X MT2A MXD3 NCAPD2 NDC1 NKX3-1 NME1 NSD2 PAFAH1B3 PF4 PMCH POLA2 POLE POLQ PRIM1 PRL RANBP1 RFLNB RMI2 SELENOW SLC25A10 SLC4A8 SPA17 ST3GAL5 STIL THOP1 TIPE1 TMEM160 TMEM256 TP53I3 TUBB6 TUBG1 VRK1 WDR76 WRAP53 ZWILCH

Column: 7680736.f3.pdf-23-TMEM190
Genes (83): ACOT7 ADIRF ADRB2 ALYREF ANGPTL4 AP2S1 ATAD3A ATP5MC1 BORA C9orf40 CALM3 CCNE2 CD74 CDK2 CDKN2D CENPQ CEP128 CEP152 CKLF CLN6 COQ2 CPAP CRISPLD2 CSE1L CXCL3 CXCL6 DIO3 DMC1 DONSON DPF1 ETFB FANCG FBL FIRRM GAMT GAS2L3 GEN1 GPM6B HAUS1 HES1 HLA-DRA KIF24 LGALS1 LY6K MAD2L2 MRPL24 MT1A MYCBP MYEF2 MZT1 NASP NDUFAF8 NPM3 PGF PLP2 PLPPR3 PNP POLE2 PRADC1 PXMP2 RAB3B RCAN1 REEP2 RFC2 RFC5 RFWD3 RPA3 RPSA RUMY2 RUVBL1 SAMD11 SDSL SLC19A1 SLC25A5 SLC26A9 SNRNP25 SYNE2 TCF7 TFPI2 TGFB3 TM4SF1 TOMM34 ZFP36L2

Column: 7680736.f3.pdf-24-SAC3D1
Genes (86): ADISSP ALDH16A1 ANXA2 ASPHD1 ATP6V0E2 AURKAIP1 BCL2L12 BOLA3 BOP1 CALM2 CCBE1 CDC25B CGA CMC2 CNTROB COMMD4 COTL1 COX8A CTPS1 CUL4B DBF4 DCXR DEFB124 DKK1 DOK1 DRAP1 DSCC1 DUSP1 E2F8 ECE2 EIF5A EMC9 ENC1 FBF1 FOXO1 FOXQ1 FSTL3 GEMIN6 GGCT GINS3 GSTO2 H2AZ2 H2BC13 HMGN3 HNRNPA1 HNRNPA2B1 HNRNPM IMPDH2 LSM3 LSM5 LXN MGP MRPL23 MTHFD1 MYL6 MZT2B NCAPD3 NEDD8 NELFE NEMP1 NR4A1 ODC1 PPIH PRR7 RAMP1 RAN RCCD1 RHNO1 RIBC2 RNF5 RPS2 SAE1 SH3RF3 SNRPB SNRPD1 SVIP TGFB1 THAP10 THOC3 TICRR TIMM10 TPM2 TRIM59 TWIST1 UQCC2 XRCC2

Column: 7680736.f3.pdf-25-ENPP1
Genes (85): AHCY ALDH7A1 ARPC5L BANF1 BCAS4 BCL7C C11orf98 C4orf46 C5orf34 CCDC134 CDCA4 CDH24 CFL1 CHLSN CLEC11A CMSS1 COMMD3 COPS6 COX7A2 CPT1A DEPDC7 EMP2 EZR FGL2 FIBCD1 FSD1 FXYD5 GDNF GGT5 GPSM2 HMBS HMG20B HMGB1 HNRNPAB HNRNPC IDH2 IGF2 IL7R ILF2 KCNMA1 KLF17 KPTN KRABD1 LAMC2 LDHB LSM2 MGLL MRAP2 MRPL12 NANS NDE1 NDUFS6 NDUFS8 NETO2 NME2 NREP NRIP3 NUP37 PAM16 PARP1 PARP2 PAXX PFN1 PIN1 PMM1 POLA1 POLE3 POP5 PSMC3 PTMS RNF26 ROMO1 SCG5 SLC35F2 SNRPC SPMIP6 SRSF2 TDP1 TGM2 TYRO3 UQCC5 WDR54 YIF1B ZMYND10 ZNF695

Column: 7680736.f3.pdf-26-SNRPA1
Genes (85): AAMDC ACYP1 APOLD1 ARHGAP33 ARHGDIB BARD1 BFSP1 BRIP1 C16orf95 CAMK1 CAPN12 CCDC15 CCDC150 CCHCR1 CCNE1 CD320 CDCA7L CDRT4 CIMIP2A CKAP5 DCAF5 DUSP2 EVI2B EXOSC9 FABP4 FAM110A FBXO43 FIBP GCNT1 GOT2 GPAT2 GPATCH4 H4C1 HINT2 HSD17B10 HSPD1 IFT122 IFT25 IL11 KLHDC4 KRTAP2-3 LRRC45 LYAR MIS18BP1 MRPL11 MRPL37 MRPL51 MRPL53 MZT2A NCLN NDUFA7 NHP2 NR1H3 NUDT15 NUP107 ODF2 PA2G4 PARVB PPDPF PPM1G PSMB3 RAD51C RPL35 RPL8 RPS21 RPSA2 RUMY3 S1PR3 SNRPE SNRPF SNRPG SUV39H2 SWI5 TARBP2 TELO2 TMEM238 TOMM40 TRAP1 VIM WDHD1 XRCC6 XTBD1 ZBTB16 ZDHHC12 ZNF714

Column: 7680736.f3.pdf-27-HAS1
Genes (86): ACTN4 ALDH4A1 ANP32B ATP5MG C18orf54 CACYBP CCDC124 CCDC77 CCNH CCT7 CDCA7 CEMIP CENPL CHCHD6 CHURC1-FNTB CLMB CYFIP2 DCTPP1 DNA2 EFHD2 FHL2 FKBP3 FLOT1 FMC1-LUC7L2 GLA GPN1 HARS1 HAUS4 HAUS5 HMGN1 INO80E IPO4 ISYNA1 KCTD17 LRRC59 LTV1 MED27 METRN MGME1 MRPL28 MRPL52 MRPS34 MRPS7 MTBP NAA10 NCAPH2 NDUFS5 NDUFV1 NOPCHAP1 NT5C NTHL1 NUDC NUDT4B PAF1 PASK PFAS PGM2 PHB1 POLE4 PPIL1 PTGS1 PTPN22 QTGAL RASSF1 RCC1 RIN1 RPL7 RPS24 RRP9 SAMM50 SKA2 SLIRP SLX9 SRM TBC1D1 TBC1D31 TEX30 TIPIN TLE6 TRIM28 TUBA4A TUFM UBALD2 UQCRQ VMO1 YDJC

Column: 7680736.f3.pdf-28-SLAMF9
Genes (83): ANAPC11 APEX2 ARL2 ATP5F1E ATP5MF BORCS8 BRI3BP CCDC137 CCT3 CCT5 CDKN2A CEP72 COMMD1 CRIP2 CRYBB2 DCTN3 DIXDC1 ECH1 ECHS1 EIF4A1 EIPR1 ELOB ERCC2 EXOSC4 EXOSC8 FARSB FN3KRP GEMIN2 GPN3 H2AC17 HNRNPA3 HRAS IFI27L2 ITGAE KRI1 LAGE3 LAS1L MDH2 MEA1 MMD MSRB1 NAA38 NDUFB2 NUP93 OAZ3 OXCT1 P3H2 PARM1 PET100 PITPNC1 PNKP POLR2L POLR3K PPP5C PSMD2 RABEPK RABL6 RIPOR2 RPL10A RPL26L1 RPL3 RPL36A RPL9 SELENOH SLC17A9 SNF8 SORD SRSF3 SSRP1 SSX2IP STEAP1B STK32A TFPT THBS1 TIMM50 TMA7 TMEM141 TNFRSF10D TNFRSF12A TPM3 TXNDC17 UQCRC1 YWHAH

Column: 7680736.f3.pdf-29-PRDX2; 7680736.f3.pdf-29-PRDX2_1
Genes (83): ACD ADORA1 ANPEP ATAD3B ATP5ME ATP5MK ATP5PD BZW2 C1QL1 C5orf46 CCN1 CCND3 CCT4 CCT8 CDK5 CHAC2 COPS9 EEF1B2 EEF1G FOSL1 GALE GATA2 GFUS GMPPB GSS H1-2 HHIP HINT1 HNRNPH3 HSPE1 IL17D IMPA2 ITPRIP KIF7 LRWD1 MAD1L1 MAP4K4 MAZ MPHOSPH6 MRPL38 MRPS12 MUTYH MYBL1 NAXE NICOL1 NOC2L NR2C2AP NUCKS1 NUP35 NUP85 NXN PABIR2 POLR2I PPIA PRDM1 PSMB5 PSMC5 PSTPIP2 PTGES RHOC RPS10 RPS27A RPS3 RPS3A RPS9 RPUSD1 SAAL1 SEPHS1 SFXN2 SMAD9 SMG9 SNRPD2 SPOCD1 SPSB2 SRRT SRSF7 TNPO2 TOPBP1 TTF2 U2AF2 UQCRH WDR91 ZNF580

Column: 7680736.f3.pdf-30-USP5
Genes (87): AAAS ALKBH2 ANXA6 APRT ARL16 ATIC BABAM1 BAIAP2 C1orf35 CBR3 CCDC51 CCDC61 CCT2 CDC37 CLIC3 DDX11 DEK DKC1 DPP3 EBNA1BP2 ELP6 FAM216A FANCB FCRLB FES G2E3 GADD45GIP1 GRK6 GSTM1 GTF3C6 HAT1 HIF1A HOMER3 HPRT1 IGFBP3 IL37 IMP4 INHBA KAZALD1 KCNG1 KIAA0586 KYAT1 LIN7B LOXL4 MAPRE1 MICOS10 MRPL4 MRTO4 NDUFAB1 NOP2 NOP58 PDRG1 PIDD1 PSMB6 PTDSS1 PTGR1 PTPA PTS PUS1 PYCR3 RAD54B RBL1 RPA2 RPL12 RPL28 RPL4 RPS26 RPS29 RPS5 SARNP SGTA SHISA3 SMC1A SPATA33 SSNA1 SUSD2 TAF10 TCHP TOP6BL TRAPPC1 UAP1 UXT VEPH1 WDR4 XRCC1 YBX1 ZNF593

Column: 7680736.f3.pdf-31-PDAP1
Genes (84): AARSD1 ANAPC7 ANKH ARL3 ATP5F1B ATP5MC2 ATPSCKMT BYSL C12orf75 CAPNS1 CDK16 CHEK1 CISD3 COPS3 CPT1C CSNK2B CSPG4 CUTA DDB2 DNLZ DUT EIF3I EIF3K EIF3L EXOSC2 FKBP5 GALK1 GPD1L GPR183 GSTCD HADHA HOPX KLHL13 MACROH2A1 MICOS13 MILR1 MRPL20 MRPL21 MRPL47 MYG1 NACC1 NBL1 NDUFA2 NDUFA3 NME4 NTM NUBP2 NUTF2 PGP PINX1 PITPNM3 POLR2J PPP2CA PSMD14 PSMG3 PSTPIP1 PTPRJ RAC2 RAD18 RBM42 RPL27A RPL7A RPS15 RPS18 RPS8 RPUSD3 SHISA2 SMARCB1 SOCS2 SYTL3 TAF15 TBCB TBCD TBL3 TCOF1 TCP1 THBD TMEM204 TOMM22 U2AF1 VARS1 WDR18 WDR90 ZNF385D

Column: 7680736.f3.pdf-32-VCAN
Genes (82): ACAA2 ALKBH6 AP2M1 APOBEC3C ATP5MJ ATP5PO BZW1 C19orf53 C1QBP CABLES1 CAMK2N2 CARHSP1 CCDC14 CCDC167 CCT6A CEND1 CENPS-CORT CETN3 CHCHD2 CHCHD5 CINP COA4 CORO1A CYC1 DZIP1 EMG1 ERAL1 ETFA FDXR GCDH GPR75-ASB3 GPRIN1 GTF2H4 H3C3 HSP90AA1 HYPK KLHDC8B LCORL LRRC8C LSM7 MALSU1 MDC1 METTL5 MLF2 MRM1 MRPS15 MSH2 NAV2 NDUFB1 NMT2 NPM1 NUCLEOLIN OLA1 OMD ORMDL2 PCBD1 POLD2 POLR2E POP7 PPCDC PRKAR1B PRORP PRPS1 ROGDI RPL18 RPL27 RPL37A RPL38 RPS6 RRS1 SDF2L1 SPATC1L TIMCC TMEM107 TMEM177 TOMM5 UROS USB1 WDR46 ZC3HC1 ZGRF1 ZNRD2

Column: 7680736.f3.pdf-33-XRCC5
Genes (79): ACBD7 ARMC6 ARRB2 ASL AUNIP B3GAT3 BRD8 C1orf53 CAPZB CCDC85B CENPT CEP78 COA1 COX5A DAZAP1 DCK DDX46 DDX49 DHPS DOC2A EIF2B3 ELOC EVA1C FAAP20 FDX2 FGFR3 FIGNL1 FNDC4 FZR1 GGTLC2 HIP1 HNRNPD HYI ICMT IFI27L1 LIPE LPAR4 MLH1 MPHOSPH9 MRPL13 MRPS11 MYL6B MYPN NABP2 NDOR1 NDUFA13 NLE1 NOSIP PDSS1 PEMT PMPCA PSIP1 PSMA7 RBMX RNF126 RPL32 RPLP2 RPP40 RPS12 RPS16 RRP36 SLC25A3 SMPD4 SPHK1 SSBP1 STOML2 SURF2 TAGLN2 TIMP1 TMEM143 TPGS2 TPRKB TRAPPC2L TRAPPC5 TST UBA52 XKR5 XRCC3 ZNF93

Column: 7680736.f3.pdf-34-LOC100506844
Genes (82): ABCA6 ACAD9 ADGRE5 ADSL ARHGAP19 ARHGDIA ASRGL1 ATAD5 ATP5IF1 ATRIP C19orf25 C5 CEP131 CEP85 CITED4 COX6C COX7A1 COXFA4 CTU2 CUEDC2 DDT DOHH DPCD DUS3L EYA2 FOXRED1 FTSJ3 GLT8D2 GRIA1 GSTO1 GTPBP4 HADHB HDGFL2 HSPA14 IDH3B IFRD2 ITGB3 JADE1 LIN52 MESP1 MRPL39 NDUFA11 NOC4L NOP56 NPDC1 OVCA2 P4HA3 PABPC1L PABPC4 PIGX POGLUT3 POLR3F PPP1CA PPP2R5C PROSER3 PTMA RAD21 RNF152 RPL29 RPL41 RPL6 RPLP0 RPS28 RPS7 RTKN2 RWDD2B SH3BGR SLC2A8 STRA6 SURF4 TFDP1 TIMM17B TLCD3B TMEM158 TRIM29 TXN2 TXNL4A UPF3B UQCR10 VBP1 VPS29 ZNF789

Column: 7680736.f3.pdf-35-CDC7
Genes (87): AATF ABHD11 ACY1 ADAT1 APEH ATOX1 ATP1B3 ATP5F1A B9D2 BCCIP BRMS1 CA5B CAPN5 CEP41 CEP70 CNRIP1 CNTRL COX7B CREB3L4 CWF19L1 DCAF15 DDAH1 DEF8 DPM2 EDC4 EIF2B2 EIF3G ERCC1 FREY1 GCSH GMPS GPR3 GSTZ1 GTF3A H1-5 KCNK12 LPXN MBD3 MPV17L2 MRPL16 MTLN NDUFB11 NDUFB8 NHSL1 NUP50 NUP62 PCCB PDCD5 PDF PFDN6 PITX1 PSENEN PUF60 RACK1 RFXANK RNASEH2C RNF25 RPL14 RPL17 RPL36 RPL39 RPL5 RPS13 RPS14 RPS15A RUMY1 S100A16 SCARF2 SCLT1 SEMA7A SLC25A14 SLC25A39 SMUG1 STIP1 STUB1 STX1A SUPT16H TIMM23 TNFRSF13C TRIM39-RPP21 TTC39C UPF3A UROD USE1 USP1 YWHAE ZNF736

Column: 7680736.f3.pdf-36-SENP3
Genes (85): ABCF2 ABHD17C AGMAT AP1S1 ARL6IP4 ARPC4 ATP5F1D ATXN10 AXL BCS1L BLMH BLOC1S1 BRAT1 CENPB CERK CFAP184 CPLANE2 CXCL9 DECR2 DNMT3B DYNLT2B E2F7 EEF1D EIF3F EMD ETV4 FAH FARSA FBN2 FSIP1 GDPGP1 GFER GOT1 GPAA1 GPHRA HRCT1 IMMP1L LKAAEAR1 LY6G5C MGAT5B MPND MRPL27 MRPL46 MRPL58 MRPS17 MSTO1 MT1E MYO19 NAP1L4 NDUFB10 NDUFB3 NDUFB7 NFKBIB NTMT1 PPA2 PPT1 PRPF4 PSCA PSMD4 RAC3 RASIP1 RBM3 RPL11 RPL23A RPS19 RPS20 RPS4X RUSC1 SEC11C SF3B5 SH3BGRL3 SKIC8 SLC39A4 SMARCD2 SNAPC1 SRI STYXL1 TBCA TIMM21 TIMM22 TPM1 TUBB2A UQCR11 UQCRB YWHAB

Column: 7680736.f3.pdf-37-AS3MT
Genes (83): ACTL6A AK6 AP2B1 ASTN2 ATP5MC3 BAX BCAP31 C10orf90 CABYR CDO1 CENPV CLPP CLTA COLGALT1 COX6B1 CXCL1 DDX39B DDX54 ERLIN1 FAAP24 FAHD2A FAM174C FCRLA FOXC2 GAS2L1 GNB1L H2BC15 HNRNPUL1 IVNS1ABP KMT5A KRT10 LMNA MAGOHB MAMSTR METTL1 METTL26 MMS22L MPP1 MRPL55 MRPS33 NAP1L1 NCAM1 NDUFB6 NUCB2 NUDT22 NUP88 PAAF1 PARK7 PCDHGC4 PDCD2L PECR PELP1 PES1 PGAM5 PIGU POLB PPP1R35 PRELID1 RASD2 RCN3 RPA1 RPL24 RPL35A SARS2 SCRIB SERBP1 SERPINB6 SLC25A11 SLC2A4RG SNX5 SRP9 TANGO6 TIMM13 TMEM41A TOE1 TRIR TRMT1 TSR3 UBE2N UBL5 UBQLN4 ZDHHC16 ZSCAN16

Column: 7680736.f3.pdf-38-SFPQ; 7680736.f3.pdf-38-SFPQ_1
Genes (61): ABCB8 ADAM12 AGBL5 AP1B1 APEX1 ARHGAP18 ARHGEF39 BIRC2 CASTOR2 CDK10 CNKSR3 COPE CPS1 DCLRE1B DGCR6L DNAJC8 DRG1 DTNBP1 ENHO EPN1 ERGIC1 FAABTP FAM43A FOXRED2 GTF2F1 HIGD1A HSPA2 ITPK1 JMJD7-PLA2G4B KARS1 KRT86 LRRC20 MAGOH MEIG1 MRPL41 MRPS21 NUDT2 NUP155 PCYOX1L PEG10 PLEKHJ1 POLH POP4 PTGES3 PTN RPL22 RPS19BP1 RRP7A RTEL1 RTTN SAPCD1 SHKBP1 SHLD1 SLC25A22 SPOUT1 SYCE3 TIMM8A TIMM8B TWIST2 VDAC3 WDR77
